Gene lists read by software from the paper's tables and supplementary files (Rummagene). Names were converted to human gene symbols, whatever the organism studied; row order is not kept.

Genes (16): RPS24 RPS19 RPS15 RPS17 RPS21 RPS27 RPS13 RPS28 RPS16 RPS18 RPS5 RPS20 RPS25 RPS23 PSMD1 RPS26
Column: 12884_2022_4938_MOESM1_ESM.docx-0-; 12884_2022_4938_MOESM1_ESM.docx-1-; 12884_2022_4938_MOESM1_ESM.docx-2-; 12884_2022_4938_MOESM1_ESM.docx-3-; 12884_2022_4938_MOESM1_ESM.docx-4-; and 2 more
Caption: Reporting Items for Systematic Reviews and Meta-Analysis (PRISMA) and was registered in PROSPERO (ID, CRD4202**1**)  Additional file 1. Search strategy

Paper: PMC9341104
